Paper: PMC10518255
Gene lists read by software from the paper's tables and supplementary files (Rummagene). Names were converted to human gene symbols, whatever the organism studied; row order is not kept.

Column: 43018_2023_614_MOESM3_ESM.xlsx-Supplementary_table_1-Supp_Table_1_Characteristics_of_the_lysyl_oxidase_family; 43018_2023_614_MOESM4_ESM.xlsx-Extended_data_Figure_1C-Unnamed_1; 43018_2023_614_MOESM4_ESM.xlsx-Extended_data_Figure_1D-Unnamed_1
Caption: fibers. In mammals, there are five family homologs: lysyl oxidase (LOX) and lysyl oxidase-like **1**  Supplementary Tables 1–4 (separate tabs)
Genes (5): LOX, LOXL1, LOXL2, LOXL3, LOXL4

Column: 43018_2023_614_MOESM3_ESM.xlsx-Supplementary_table_4-Supp_Table_4_List_of_primer_sets_and_corresponding_UPL_probes
Caption: fibers. In mammals, there are five family homologs: lysyl oxidase (LOX) and lysyl oxidase-like **1**  Supplementary Tables 1–4 (separate tabs)
Genes (5): COL1A1, GAPDH, KRT8, PDPN, PDX1

Column: 43018_2023_614_MOESM4_ESM.xlsx-Extended_data_Figure_2C-Extended_Data_2C_qRT-PCR_of_select_pancreatic_epithelial_cell_markers_and_CAF_markers_in_KPC_CCs_and_KPC_CAFs
Caption: **Source data**  Statistical Source Data
Genes (5): ACTA2, COL1A1, KRT8, PDPN, PDX1
